Source: Rummagene, which extracts columns of genes from supplementary tables. Genes are given as human symbols even where the study used another organism, and not in the table's order.

Genes (300): AAAS AARS1 AARSD1 ABCF2 ACAD9 ACAT1 ACO2 ADAT2 ADISSP ADSL AFG3L2 AHCY AIFM1 AIMP2 AKAP1 ALG1 ALG3 ALKBH2 ANAPC1 ANAPC5 ANKRD16 APEH APEX1 APRT ARMC6 ATAD3A ATIC ATP5F1B ATP5F1D ATP5MC1 BCKDHA BCKDK BCS1L BOP1 BYSL BZW2 C1QBP CAD CCT3 CCT4 CCT7 CHCHD10 CHCHD6 CHTF18 CLUH CMSS1 COASY COQ3 COQ8A COQ9 COX15 CS CYC1 DAP3 DAZAP1 DCTPP1 DDX19A DDX41 DDX54 DECR2 DHODH DHX33 DNAAF5 DNAJA3 DNAJC11 DNPH1 DPH1 DPH2 DUS1L DUS2 EARS2 EBNA1BP2 ECI1 ECSIT EEF2KMT EFTUD2 EIF2B3 EIF3B ELAC2 ENTR1 EPRS1 EXOSC2 EXOSC5 EXOSC7 FAHD2A FAM216A FARSA FARSB FASTKD4 FBL FH FKBP4 FOXRED1 FXN GART GATB GCAT GCDH GCN1 GEMIN4 GEMIN5 GOT2 GPI GSS GTPBP3 HAGHL HAUS7 HDHD5 HEATR1 HMBS HMOX2 HSD17B8 HSP90AB1 HSPD1 IARS1 IDH3B IFRD2 IMMT IMP4 IMPDH2 IPO4 KARS1 KAT2A KNOP1 LARS1 LAS1L LONP1 LRPPRC LSM4 MACROD1 MCCC2 MCRIP2 MDH2 MECR MED24 METAP1D METTL26 MIPEP MLST8 MMS19 MRM3 MRPL12 MRPL2 MRPL24 MRPL28 MRPL37 MRPL38 MRPL4 MRPL58 MRPS18B MRPS2 MRPS25 MRPS26 MRPS27 MRPS34 MRPS35 MRPS5 MRPS9 MRRF MRTO4 MTFP1 MTHFD1 MYBBP1A MYC NAA10 NARS2 NAT10 NDUFA10 NDUFAB1 NDUFAF2 NDUFB10 NDUFS2 NDUFV1 NFS1 NHP2 NIT2 NLE1 NME1 NMRAL1 NOB1 NOC2L NOC4L NOLC1 NOP14 NOP16 NOP56 NPM3 NPRL3 NR2C2AP NSMCE1 NTHL1 NUBP2 NUDC NUP93 PA2G4 PAICS PAM16 PARP1 PCCB PDCD11 PDCD2L PDHA1 PELP1 PES1 PFAS PFKM PHB1 PHB2 PMPCA PNPO POLD2 POLDIP2 POLR1B POLR1E POLR3E POLR3K POLRMT PPAT PRMT1 PRMT3 PRMT5 PRMT7 PRPF19 PTCD2 PTCD3 PTGES2 PUS1 PUS7 QTRT1 RABEPK RAD23A RBFA RNPS1 RPAP1 RPS2 RPUSD4 RRP1 RRP9 RSAD1 RSL1D1 RUVBL1 RUVBL2 SAMM50 SARS2 SCARB1 SDHA SF3B3 SFXN4 SHMT2 SIGMAR1 SLC25A10 SLC37A4 SMARCA4 SMYD5 SNRNP25 SNRPA SRM SSRP1 STOML2 STUB1 TARS2 TBL3 TELO2 TFAP4 THAP4 THOC6 THOP1 TIMM13 TIMM44 TIMM50 TMCO6 TMEM161A TMEM177 TMEM186 TOMM40 TOP1MT TRAF7 TRMT1 TRUB2 TSEN2 TSR1 TTC27 TTLL12 TUFM TWNK UQCC1 UQCC4 UQCRC1 UQCRC2 URB1 UTP4 VARS1 VARS2 WDR12 WDR18 WDR3 WDR4 WDR46 WDR74 XPO5
Column: media-1.xlsx-Foglio_1_-_CoExSearch-Unnamed_2
Caption: a measure of gene co-expression. Gene set enrichment analyses of the co-expression gene list (**Supplementary Table 1**)

Paper: PMC9882373
